Source: Rummagene, which extracts columns of genes from supplementary tables. Genes are given as human symbols even where the study used another organism, and not in the table's order.

Genes (16): ZC3HAV1 PARP2 PARP8 TIPARP PARP12 PARP16 PARP9 HPRT1 PARP6 IL6 PARP14 PARP3 PARP11 PARP1 PARP10 PARP4
Column: pone.0317482.s006.pdf-0-Unnamed_0

Paper: PMC12140286
